Source: Rummagene, which extracts columns of genes from supplementary tables. Genes are given as human symbols even where the study used another organism, and not in the table's order.

Genes (243): TNS3, FOXP1, KLHL2, CLCN6, CPT2, SPTBN5, GAB2, UBD, H2AB3, TRIM44, DDX10, PSMD5, TSPAN14, SNRNP200, RPSA, FLNB, SLC10A1, RPAP1, PTPRC, ATF7IP2, ZFAND2A, H2AC14, IP6K1, TMCC2, GOLGA2, FANCG, EGR2, UFD1, MRPL50, SMARCA4, HLA-DOB, IDE, H2AB2, FLVCR1, DNAJC5B, DYNC1H1, TSSK2, DNAAF1, H3-3A, COMMD4, SIN3A, SNRPG, B4GALT7, TMEM44, PHF5A, THAP12, VEZF1, CIART, TLR8, KHDRBS1, CMTM8, AHCY, FAM43A, ATP5MK, CIAPIN1, WDR46, TRAPPC3, FPR3, TMEM176A, RPS29, ZC3HAV1, KDM3B, RBMS1, TM4SF5, LSM5, USP5, TPRKB, PGM1, SLC39A13, TGFB3, GZMA, CLTB, CNBP, HPS6, MRC1, GNA11, ITGB2, KLF17, AMPH, TIAM2, HLCS, CPA3, CST5, LPCAT1, POMP, CDCA4, KCNK13, ARMC6, POLR3K, SYNGR2, RSPH9, IGLL1, MRE11, RPP25L, SLC27A3, PACSIN2, XPNPEP1, MRPS21, LIN7A, ACSS2, RBKS, PHKG2, TOR3A, BRK1, TMLHE, PPM1F, ZBP1, FYN, ZNF641, IL17RB, C8orf33, CBX4, SELL, GABARAPL2, PRXL2C, SNAPC5, RPL39L, PID1, GBA1, HP, PHOSPHO1, WDR31, TMEM60, SLCO4C1, SLC61A1, AIFM1, ADGRE3, PKP4, GARIN4, ANKRD10, SLC52A3, SRRM1, IFI30, TRAPPC12, SLC26A8, STAC, PTGES2, DNAJC16, SPON2, MAP4K3, GOLGA3, IL13, KDM5B, SLC7A6, ITGAM, UBE2D4, H4C2, LDLRAP1, PRPF8, UBB, ZNF366, XIRP1, SPOP, DMRT2, SZT2, SLC31A2, TBL3, POLR3C, OS9, HASPIN, GARRE1, GLDN, RUNX3, PAPSS2, CIDEB, CSNK1D, TPST1, TBL1XR1, PAICS, EWSR1, CD33, NR5A2, SLPI, NGF, ATP1B3, HCLS1, TUBA8, H2AC25, CCRL2, AGGF1, MRPL51, PSMB7, DBI, NUP210, TPD52L1, DHX29, KLC1, ATP6AP1, TRIM28, RIMKLB, CISD1, PHLPP1, LITAF, SGSM3, DELE1, DHX32, MPL, NELFCD, SMIM19, CD99, TUBB2A, ANXA2, CLEC7A, CYTL1, TEC, TMPRSS13, YTHDF1, SERINC3, STYK1, DNAJC9, DYNLT1, EIF4E2, COG7, DLL4, STAC2, ADAT2, IRF2BPL, NOP56, USP18, GSN, PKM, DDX55, SLC60A1, LMNB2, MYD88, CSK, ING4, PTPRR, MTAP, GPKOW, PCYT2, BMERB1, POMT1, IRF2, CNOT10, NUP133, ATP5MG, DDX39A, METTL13, APOBEC3F, COL22A1, CCL17, MPDU1
Column: pgen.1001249.s027.xls-Sheet1-Symbol
Caption: macaques, respectively, with an average connectivity (|r|) higher than 0.5 (Figure 5, Table S10, **S11**)  Co-expression modules and GO enrichement analyses for Chimpanzee-specific response genes.(0.08 MB XLS)  Click here for additional data file

Genes (346): PDE5A, NFYB, ARID4B, PLEKHA3, STIMATE, PLA2G2D, ADCK1, ATG5, SYTL2, C11orf58, ZNF670, BAG3, DOLK, FBXO28, TMEM65, GALNT4, CHAC1, ITGA2, TAF1D, SAP18, CRTAM, PAQR5, RASSF8, SERPINI1, P3H4, P2RY10, CTSH, CA13, SPPL2A, POPDC1, LYSMD3, EYA3, B3GNT5, APTX, ABI1, EED, SMC5, RSPO3, ZNF704, CBFA2T2, S1PR3, CISH, CDKN1B, CCNJ, IFT88, TM4SF1, TPCN1, ZNRF2, MAP2K1, STXBP5, PDE8A, MS4A1, BTBD9, PFDN4, ERBIN, RBM17, RNF11, BACE1, RABGEF1, LMBRD2, DDX28, HERC4, SEC23IP, CDC73, LRRC40, AKIRIN1, RAB18, MXD1, WDR5B, BAZ2B, TJP1, GTF2A1, DOK4, ZBTB21, CPNE8, ANKRD26, DENR, TAF1B, SWT1, RAB6A, SRSF7, LIG4, STK3, ZNF266, DIDO1, MMD, RAB21, HNRNPU, MOB4, TIPE3, RO60, FLCN, TANC1, SIGMAR1, SLC36A4, AAK1, MMP1, CDC14A, FEM1B, ANTXR2, LTN1, MAN1A2, WEE1, CASP7, LRRC59, MCM4, SC5D, CEP70, CALM1, PCDH20, PDLIM5, JRKL, ITGA6, CDK17, NEK1, PHETA1, TDRD6, ARID2, UROD, BCAT1, CIP2A, RPL37, CHSY1, CEP112, SLC2A5, NRIP3, CHIT1, NET1, SLC5A10, APBB3, BRD10, SHCBP1, SLC2A14, RBP4, AGPAT3, PPFIBP1, MAP1A, PTPRB, MICU2, TGDS, ATP6V1C1, PIGA, SLC9A7, RPP40, ASPRV1, PDE1B, SUGT1, F8, SEMA3C, MCRIP2, PHF20L1, ATF1, PLCB1, EIF2S1, TVP23B, PLEKHF2, ARL5A, SP4, KCTD9, RNF144A, ACOT6, FADS3, CBLN2, RAB2B, SMC4, MCM2, IL4R, DUT, CRY2, RNF130, NT5C, IVNS1ABP, KIF23, CYCS, TWF1, COG8, FAM91A1, HSPA1A, TM2D1, H2AZ2, NUS1, SF3B6, DNAJB2, UBE2B, ARID5B, HMGCS1, ATAD1, RIMS3, MED28, GAN, TMPRSS2, SOX5, TWIST1, GJA1, OAT, NUDT22, APOC1, EHF, COLGALT2, ATP11C, CTTNBP2, PPP2CA, LY75, CDKN3, ZC3H11A, CYP51A1, CDIN1, CCNF, MAP3K5, CNRIP1, LRRCC1, PLA2G6, MSI2, BCAP29, CXCL12, CD276, SMAD4, PLOD2, CYTH1, ZCCHC10, XRCC4, MMP12, PDCD5, CREB5, STRN3, CDK6, MIS12, SYK, PKIA, HIPK1, TAS2R38, CRK, SUB1, MAK, KGD4, ALS2CL, DENND3, ZC3H8, UBLCP1, BBS7, RAB34, PRIM1, NT5C3A, DYNLT3, NFAM1, TMEM101, MTFP1, SH2D1A, SLC27A4, SCGB1A1, RASA2, SCNN1A, BEST1, CD200, FMR1, HMGCR, TBC1D1, NABP1, SLC12A9, CAVIN3, IFT27, PRKCSH, FAAH, SUMO1, SMC1A, OXCT1, FER, TTPAL, PDK3, GNPDA2, GCFC2, PAK1IP1, ZWILCH, PRKCE, C1QTNF7, SRSF10, CNN3, PPFIA4, NT5DC2, GMPR, FANCB, GNA15, PROK2, PHAX, UBE2D1, DCBLD2, WDR19, SLC37A4, CAAP1, TTLL1, YIPF6, EIF1AX, PLXNC1, CYP19A1, CARD19, FBXO17, SREK1, PRSS16, RAP1A, HIPK2, ZNF451, PHTF2, UBE2K, ABCF3, COIL, SESN2, GPR171, CKS2, SLC45A3, EPHB1, CITED2, PIAS2, OPA1, IMPA1, CLK4, SIRT4, RNF183, DOCK9, MAP3K20, BCLAF3, AKIRIN2, GTF2H2, CA9, SPATA6, TSPAN18, AUNIP, TOX4, CMTM2, CPSF6, ENO3, GNG2, PLA2G7, TXNDC5, SLC16A10, SYT15, HSPA12B, MMS22L, ZFAND1, VMO1, ABHD17B, YTHDC2, HNRNPH3, ANKRD17, FBXL19, CENPE, CPEB4
Column: pgen.1001249.s028.xls-Sheet2-Symbol
Caption: respectively, with an average connectivity (|r|) higher than 0.5 (Figure 5, Table S10, S11, **S12**)  Co-expression modules and GO enrichement analyses for Rhesus-specific response genes.(0.10 MB XLS)  Click here for additional data file

Genes (300): GPAT4, VTI1A, CTPS1, PRPF40B, GLUL, SLC7A7, NAV2, ACO1, TOMM34, LPAR4, ZNF106, SINHCAF, ARHGAP26, CAST, SNRNP70, POP1, ZFP90, KCTD12, HENMT1, TYSND1, XAGE2, DTNBP1, NUDT8, SLC15A3, CROCC, B3GLCT, SESN1, CD86, THAP8, ZNF439, GRB2, ERLIN2, SLC6A12, XCR1, RANBP6, PPAN, SLC38A2, NDRG3, RCBTB1, DAXX, KCNE5, MX1, UXS1, CCDC85B, ST3GAL4, MYL5, FGL2, NLN, SLC7A1, AMT, ASTE1, TRIM35, CLEC2D, CD1D, ING2, RNF38, UBE2R2, HS3ST2, KCNJ11, DNAJC18, VSIG2, ECHDC2, TTC7A, SMAP2, AKT1, ACAA1, GLUD1, CNNM3, PDCD11, NECTIN2, POLR1A, KLF4, CNNM2, BBX, LRP12, ZNF445, BTBD2, SLITRK4, FGFR1, CARNMT1, ARHGAP18, THEM6, ACACB, ISL2, SLC22A15, TPRA1, CREB3L2, PIP4P2, NEU3, HIF1A, ZNF318, PLK1, RND1, HHLA2, CLEC11A, COL9A2, MDFIC, L3MBTL3, NOC3L, SLC4A11, FRMD4A, JPH4, PPP1CC, DZIP1L, NOL6, TGFBR1, DONSON, SPTBN1, FSTL3, OSBPL11, KLHL36, GEMIN4, ZNF33B, CFAP70, TMCC1, CLEC3B, ANG, DPEP2, NASP, PROC, CDK3, GCN1, MS4A6E, P2RX7, PRKAR1A, JMJD1C, JKAMP, NPEPPS, GEMIN5, SCAF4, SDS, RMDN2, CTDSP1, SLC19A1, HCK, PLEKHG3, GSTM1, SP1, DCAF8, STEAP3, CHP1, RCBTB2, DSC2, MAGEA12, SF1, TRIM39, SMARCE1, RAB40B, RELA, SAPCD2, FOXJ2, COL18A1, GIMAP4, YY2, SDSL, MIDEAS, ELL, NIPA1, TNRC6B, SLC29A1, GOSR2, RASGRP3, IL18BP, CFAP45, DGAT2, NXT2, IFRD2, OPRL1, POU2F3, SLC35C1, GCHFR, SCAMP4, ANKRD50, PPP1R10, KIR3DL2, SLC37A1, HOXA9, CRYZL1, RBM28, SET, PTK2B, CYSLTR1, GNE, GRPR, AGPAT4, MTMR14, DENND4C, RAP2B, SLC1A4, NOLC1, MOB3B, RPP30, E2F2, FKTN, KIZ, ZBED3, NIPAL3, PIK3R1, MLLT6, DBR1, MRPS34, HELB, GMEB2, FAM8A1, POFUT3, NINJ1, TRAF3, SPEN, NDFIP2, SMARCA2, AP3M2, AKTIP, ZNF652, AFF2, RUSC1, RASGRP4, SIRAL2, LIME1, MIMS2, CARD14, NTAN1, ABHD4, RUNX2, PTPN22, HSPA2, TAP1, PPARA, SLC37A3, IRS2, CRELD2, FABP3, FLOT1, ADH5, ZNF395, WNT6, PXK, NRGN, MVD, COL24A1, ZCCHC24, MED15, KLRB1, CTDSPL, IFNGR1, OLR1, RAB35, CBFA2T3, UBE2G1, TENT5A, SLC39A12, ST3GAL1, KLF10, TMEM107, RTL3, ABL2, PCGF5, HMGA2, GSDMB, CAB39, RRP12, AFF1, SYTL3, TBX19, HDAC11, SLC43A2, IPO4, ZNF618, ECE1, JUNB, PHGDH, ZNF331, DCBLD1, BTG2, EIF2AK4, LRPAP1, SNTB2, KIFC2, TRMT1, NXPE3, ARMC5, KRT13, MTG1, TCN2, OSBPL5, SNN, LYL1, LOC102724197, SYT5, CASP10, CHERP, TBC1D10A, MGAT4A, ACVR2A, ABHD17A, HPSE, GRWD1, TMX4, CAMK1G, PWP2, HDAC4
Column: pgen.1001249.s026.xls-Sheet1-Symbol
Caption: and rhesus macaques, respectively, with an average connectivity (|r|) higher than 0.5 (Figure 5, **Table S10**)  Co-expression modules and GO enrichement analyses for Human-specific response genes.(0.09 MB XLS)  Click here for additional data file

Paper: PMC3002988
